Paper: PMC8183720
Source: Rummagene, which extracts columns of genes from supplementary tables. Genes are given as human symbols even where the study used another organism, and not in the table's order.

Column: medi-100-e26194-s001.xlsx-lncRNA-Supplement_Table_1_Results_of_the_differentially_expressed_lncRNAs_DE_lncRNAs_DEmiRNAs_and_DEmRNAs
Caption: Supplemental Digital Content
Genes (1072): A1BG, A1CF, A4GALT, AADAT, ABAT, ABCA6, ABCA8, ABCC1, ABCC5, ABI3BP, ABLIM2, ACAA1, ACAA2, ACAD11, ACADL, ACADM, ACADS, ACADSB, ACAT1, ACAT2, ACMSD, ACOT1, ACOT2, ACOT6, ACOX2, ACSL1, ACSL4, ACSL5, ACSM3, ACSM5, ADAM15, ADAMDEC1, ADAMTS13, ADAMTSL3, ADCY10, ADCY5, ADCYAP1R1, ADGRA1, ADGRA3, ADGRD1, ADGRG2, ADGRG7, ADGRL3, ADH1A, ADH1B, ADH1C, ADHFE1, ADORA3, ADRA1A, ADRA1B, AGBL2, AGTR1, AHSG, AIG1, AKR1B1, AKR1D1, AKR7A3, ALAD, ALAS1, ALDH1B1, ALDH2, ALDH6A1, ALDH7A1, ALDH8A1, ALDOA, ALDOB, ALKAL2, AMACR, AMHR2, AMN, ANG, ANGPTL1, ANGPTL6, ANGPTL7, ANKRD13B, ANKS6, ANLN, ANO1, ANXA10, ANXA2, AOX1, APOC4, APOF, APOH, APOL5, APOL6, APOM, ARFGEF3, ARHGAP11A, ARHGAP11B, ARHGEF16, ARHGEF26, ARHGEF37, ARL17A, ARL2, ARL4D, ARRDC2, ARSF, ASB4, ASF1B, ASGR1, ASL, ASNS, ASPA, ASRGL1, ASS1, ATAD5, ATP1A4, ATP6V0D2, AUTS2, AVPR1A, B3GNT5, B3GNT8, B9D1, BAIAP2L2, BATF, BBC3, BBOX1, BCAS4, BCAT1, BCAT2, BCHE, BCKDHB, BCL11A, BCL9, BCO1, BCO2, BDH2, BDKRB2, BEND4, BFSP1, BICDL1, BKGD, BLVRA, BMP10, BMP5, BRINP2, BUB1, C12orf75, C14orf180, C15orf62, C1QTNF8, C1QTNF9, C1RL, C21orf58, C6, C8A, C8B, CA14, CABYR, CACNG1, CALCR, CALML3, CAP2, CAPG, CAPN2, CAPN5, CASTOR2, CAT, CATSPERB, CBLN4, CBR3, CBS, CBX2, CCBE1, CCDC112, CCDC136, CCDC177, CCL13, CCL14, CCL23, CCNA2, CCNE1, CCNJL, CCNO, CD109, CD14, CD302, CD34, CD70, CDC14B, CDC14C, CDC25C, CDC45, CDCA2, CDCA5, CDCA8, CDH13, CDH23, CDH6, CDK1, CDKN2B, CDKN2C, CDNF, CDO1, CEBPE, CENPE, CENPF, CENPM, CENPW, CEP55, CHAD, CHAF1B, CHD3, CHRD, CHRDL1, CHRNA4, CHST4, CIDEB, CIMAP1C, CKMT1A, CKMT1B, CLDN10, CLDN14, CLDN23, CLEC1B, CLEC4G, CLEC4M, CLIC5, CLRN3, CLTRN, CLYBL, CMYA5, CNDP1, CNGA1, CNR1, CNTFR, CNTN3, COL15A1, COL17A1, COL24A1, COL25A1, COL4A1, COL6A6, COLEC10, CP, CPEB3, CPED1, CPN1, CPS1, CPXM1, CRACDL, CRYBG2, CSKMT, CSNK1A1L, CSRNP1, CSTB, CT55, CTH, CTHRC1, CTNNA3, CTNND2, CTXND1, CUX2, CUZD1, CXCL12, CXCL14, CXCL2, CXCL6, CXCR4, CXorf66, CYB561, CYB5A, CYP1A1, CYP26A1, CYP27A1, CYP2A13, CYP2A6, CYP2A7, CYP2B6, CYP2C19, CYP2C8, CYP2D6, CYP2J2, CYP39A1, CYP3A4, CYP3A43, CYP3A5, CYP3A7-CYP3A51P, CYP4A22, CYP4F2, CYP4F3, CYP4Z1, CYS1, DAB1, DACH1, DAGLA, DAO, DBH, DBN1, DCDC1, DCT, DCXR, DEFB1, DEFB113, DEPDC1B, DEPDC7, DHODH, DHRS1, DHTKD1, DIO3, DIPK2B, DMD, DMGDH, DNAH5, DNAJC25, DNAJC6, DNASE1L3, DNM3, DPYD, DSG1, DTNA, DUSP18, DUSP4, DYNC1I1, DYNLT2B, DYNLT5, E2F2, E2F7, EBF1, EBPL, ECHDC3, ECHS1, ECRG4, EDA2R, EEF1A2, EFNA3, EFNB3, EGFL6, EGLN3, EGR1, EHHADH, EID2B, ENO3, ENTPD2, ENTPD8, EPHB1, EPHX2, ERCC6L, ERFE, ERLIN1, ESM1, ESYT3, ETNK2, ETS2, EVA1A, EXOC3L4, F11, F12, F13B, F2, F5, F7, FADS6, FAM111B, FAM151A, FAM171B, FAM180A, FAM20A, FAM241B, FAM24A, FAM24B, FAM47B, FAM81A, FAM90A7, FAM9A, FAM9C, FANCC, FANCD2OS, FANCE, FAP, FAT1, FAT4, FCGBP, FCN2, FCN3, FDCSP, FETUB, FHDC1, FHOD3, FITM1, FKBP1B, FMN1, FMO3, FMO4, FMO5, FOLH1, FOS, FOXM1, FOXO1, FOXP2, FOXS1, FSD1L, FTCD, FTCDNL1, FUOM, FXYD1, FYB2, G0S2, GABRD, GABRE, GADD45A, GADD45B, GAREM2, GAS2, GASK1A, GATA4, GATA5, GATM, GBA1, GBA3, GBP1, GCDH, GCGR, GCH1, GCHFR, GCNT1, GCNT3, GDF15, GDF2, GDPD1, GIMD1, GINS2, GIPC2, GJA5, GJC3, GLOD5, GLP2R, GLS, GLS2, GLTPD2, GLUD2, GLYAT, GLYATL1, GLYCTK, GNA14, GNAZ, GNE, GNMT, GNPNAT1, GOLM1, GOT1, GP5, GPC2, GPC3, GPC5, GPD1, GPLD1, GPR146, GPR160, GPR17, GPR37, GPR88, GPRIN1, GPRIN3, GPT2, GRAMD1C, GREM2, GRHPR, GRIP1, GRM2, GSTA4, GSTA5, GSTM1, GSTM4, GSTM5, GSTZ1, GYS2, H2AB2, H2AC11, H2AC12, H2AC13, H2AC15, H2AC17, H2AC7, H2BC9, H3C4, H3C8, H4C1, H4C13, H4C5, HAAO, HAND2, HAPLN4, HAVCR1, HDAC11, HDGFL3, HEATR4, HEPACAM, HEY1, HGD, HGFAC, HHIP, HIGD1C, HLA-DRB4, HLA-G, HLF, HMGCS2, HNMT, HOGA1, HS3ST3B1, HSD11B1, HSD17B13, HSD17B14, HSD17B2, HSD17B8, HSD3B1, HSD3B2, HSPB8, ID1, ID2, IDO2, IFI27L2, IGF1, IGF2BP3, IGFALS, IGSF21, IGSF3, IGSF9, IL1RAP, IL22RA1, IL27, IL5, IMPDH1, INKA2, INPP5J, INS-IGF2, INSYN2A, IQCC, IQCF1, IQGAP3, ISL2, ITGA2, ITGA3, ITGAV, ITPR3, IYD, IZUMO1, JAG2, JCHAIN, KANK4, KAZN, KBTBD11, KCNAB2, KCNC2, KCND3, KCNE2, KCNE5, KCNH7, KCNK1, KCNK17, KCNN2, KCNN3, KCNQ3, KCTD17, KDM4E, KHK, KIAA1549, KIAA2012, KIF15, KIF19, KIF20A, KIF21A, KIF25, KIF2C, KLC2, KLK11, KLKB1, KMO, L3MBTL4, LAPTM4B, LAT2, LCAT, LCE2D, LDHB, LDHD, LDLR, LDLRAD1, LECT2, LGALS3, LGR5, LHX2, LHX6, LIFR, LIMK1, LIPC, LIPG, LMTK3, LPA, LPAR2, LPCAT1, LPL, LRAT, LRRC3, LRRC55, LRRN3, LRRTM3, MAJIN, MANEAL, MAP2, MAPK12, MAPK8IP2, MASP2, MCC, MCM2, MCTP1, MCUB, MEGF10, MELK, MEOX1, MESP1, MFAP3L, MGAT4A, MICB, MKI67, MLXIPL, MMAA, MME, MMP1, MMP12, MMP14, MMUT, MOGAT2, MPDZ, MPP3, MPPED1, MRGPRF, MRO, MROH2A, MROH8, MSH2, MSMO1, MSMP, MST1, MT1A, MT1B, MT1E, MT1F, MT1G, MT1H, MT1HL1, MT1M, MT1X, MT2A, MTHFD1, MUC13, MYC, MYO16, MYOT, MYRIP, N4BP2L1, N4BP3, NADK2, NAGS, NALF2, NAT1, NAT2, NCAM2, NCAPG, NCAPH, NDC80, NDRG4, NDST3, NEB, NECAB1, NETO2, NFKBIZ, NGFR, NHSL1, NKAIN3, NKX3-1, NMB, NOL3, NOMO2, NOX1, NR1I3, NRL, NRXN2, NTF3, NUDT6, NUGGC, NWD2, NXPH4, OAZ3, ODAD1, OGDHL, OIT3, OLFML2B, OLFML3, ORC1, ORC6, OSBPL11, OTULINL, OXCT1, P3H4, PABPC4L, PACSIN3, PAFAH1B3, PAGE5, PAH, PAMR1, PAQR4, PBK, PBLD, PCDH20, PCDH9, PCDHB11, PCDHB3, PCDHB9, PCK2, PCP4L1, PDE11A, PDIA2, PDIA5, PDZRN4, PECR, PEX11G, PF4V1, PFKFB1, PFKFB4, PGAP4, PHGDH, PHLDA3, PHYH, PHYHD1, PIPOX, PITX1, PKDREJ, PKM, PKMYT1, PKP2, PLA1A, PLA2R1, PLAAT2, PLCE1, PLCH2, PLG, PLGLB2, PLP2, PLPP2, PLPP3, PLVAP, PLXDC1, PLXNA3, PLXNB3, PLXNC1, PNRC1, PODXL, POLQ, POU2AF3, PPP1R14D, PPP1R1C, PPP1R3B, PPT1, PRAMEF7, PRC1, PRDM1, PRG4, PRIMA1, PRKAA2, PRODH, PRODH2, PROZ, PRR11, PRR15, PRR5, PRR7, PRRG3, PRSS12, PRSS2, PRSS8, PSAT1, PSD3, PTH1R, PTP4A3, PTTG1, PTTG2, PVALB, PXMP2, PYGB, PYGL, PZP, RAB39B, RAB3B, RAB3D, RAB7B, RAD54L, RANBP3L, RBKS, RCL1, RDH16, RDH5, RETREG1, RFLNA, RFPL4AL1, RGN, RGPD1, RGS1, RGS16, RGS2, RHBG, RIBC2, RILP, RIMBP3, RIPK4, RIPOR3, RNASE1, RNASEH2A, RND3, RNF125, RNF144A, RNF148, RNF24, RNFT2, ROPN1B, RSPO2, RSPO3, RTKN2, RTL8A, RTL8C, RTN1, RUMY3, RXFP1, RYR2, S100A3, S100A4, S100Z, SANBR, SAPCD2, SARDH, SBK1, SC5D, SCAMP5, SCARA5, SCN11A, SCN1B, SCRG1, SEC14L2, SEC14L3, SEL1L3, SELE, SELENBP1, SELENOP, SEMA3D, SERPINA1, SERPINA11, SERPINA6, SERPINA7, SERPIND1, SERPINE1, SERPINF2, SERPING1, SFRP5, SHD, SIPA1L3, SIX4, SKA1, SLAIN1, SLAMF8, SLC10A1, SLC13A2, SLC16A10, SLC16A3, SLC16A4, SLC17A1, SLC17A2, SLC17A8, SLC17A9, SLC1A2, SLC22A1, SLC22A10, SLC22A15, SLC22A3, SLC23A2, SLC26A1, SLC26A2, SLC26A5, SLC27A5, SLC2A4, SLC2A9, SLC30A10, SLC35D1, SLC36A1, SLC38A1, SLC38A4, SLC39A10, SLC39A14, SLC39A5, SLC44A4, SLC47A1, SLC4A11, SLC4A4, SLC6A1, SLC6A12, SLC6A13, SLC6A19, SLC6A6, SLC6A8, SLC7A11, SLC7A2, SLC7A6, SLC9A6, SLCO1B3, SLCO2A1, SLCO2B1, SLITRK3, SLITRK6, SMIM43, SMKR1, SMYD3, SOAT2, SORD, SORL1, SOWAHB, SOX10, SPAG4, SPATA31H1, SPC24, SPC25, SPDYC, SPINK1, SPOCK1, SPON2, SPRYD3, SPSB2, SRD5A1, SRD5A2, SRPX, SRSF12, SSTR1, SSX3, ST3GAL6, ST6GAL2, ST6GALNAC4, ST8SIA4, STAB2, STC2, STEAP3, STEAP4, STH, STK31, STK32C, STK39, STX1A, STXBP4, SUCLG2, SULT1E1, SUSD4, SVEP1, SYCE1, SYPL2, TBC1D16, TBXA2R, TC2N, TCIM, TCP10L, TES, TESMIN, TEX12, TFF3, TGFB1, TGFB2, TGFBR3, TGM5, THBS4, THRSP, THY1, TIGD3, TIMP1, TKFC, TM4SF19, TM7SF2, TMC5, TMCC2, TMEFF1, TMEM100, TMEM130, TMEM132A, TMEM158, TMEM164, TMEM238L, TMEM52, TMEM65, TMEM82, TMPRSS12, TMPRSS6, TMSB10, TMSB15A, TMT1A, TNFAIP6, TNFRSF10D, TNN, TNS4, TOP2A, TOP6BL, TOX, TP53TG3, TPPP2, TRABD2B, TREH, TREM2, TRIB1, TRIM45, TRIM55, TRIM59, TRMT9B, TRNP1, TRPC4, TRPM8, TSC22D1, TSHR, TSLP, TTC36, TTC38, TTC39A, TTC9, TTK, TTLL1, TTPAL, TTR, TUBB3, TUBB8, TWIST1, TYMS, UAP1L1, UBE2C, UBE2S, UBE2T, UBXN10, UGP2, UGT2B10, UGT2B11, UGT2B7, UNC93A, UPB1, UROC1, USH2A, USP17L30, USP43, VASH2, VAT1L, VCAN, VIPR1, VIPR2, VXN, WDHD1, WDR72, WDR76, WIPF3, WNK4, WNT2, XAGE3, XDH, XK, XKRX, XYLB, ZC3HAV1L, ZCCHC24, ZDHHC13, ZFP82, ZG16, ZG16B, ZGPAT, ZNF117, ZNF300, ZNF311, ZNF334, ZNF665, ZNF737, ZNF883, ZSWIM5, ZWINT

Column: medi-100-e26194-s001.xlsx-mRNA-geneName
Caption: Supplemental Digital Content
Genes (1204): A2M, AAAS, AACS, AASS, ABAT, ABCA6, ABCA8, ABCB11, ABCB4, ABCC2, ABCG5, ABHD6, ABLIM3, ABT1, ACAA1, ACAA2, ACACA, ACADL, ACADSB, ACAT1, ACD, ACLY, ACOX1, ACOX2, ACSL1, ACSL4, ACSL5, ACSM3, ACSM5, ADA2, ADAM15, ADAMTS1, ADAMTSL2, ADAMTSL3, ADCK2, ADD2, ADGRE1, ADGRE2, ADGRE5, ADGRG6, ADH1A, ADH1B, ADH1C, ADH6, ADIRF, ADK, ADRA1A, ADRB2, AEBP1, AFM, AFP, AGBL5, AGPAT4, AGTR1, AGXT, AIF1, AKAP12, AKIP1, AKR1B10, AKR1C3, AKR1C4, AKR1D1, AKR7A3, ALAD, ALAS1, ALDH1A3, ALDH1B1, ALDH1L1, ALDH2, ALDH6A1, ALDH8A1, ALDOA, ALDOB, ALG12, ALLC, ALPK3, ALPL, ANG, ANGPT2, ANGPTL3, ANGPTL4, ANGPTL8, ANK3, ANKEF1, ANKRD55, ANKZF1, ANO1, ANO10, ANXA10, AOAH, AOC3, AOX1, AP1G2, AP1M2, APBA1, APBA2, APCS, APLNR, APOA1, APOA4, APOF, APOL1, APOL2, APOM, AQP9, AR, ARG1, ARL4A, ARNT2, ARRB2, ASGR1, ASIC1, ASL, ASNS, ASPA, ASPH, ASPM, ASPN, ASRGL1, ASS1, ATAD2, ATP13A2, ATP1A1, AURKA, AURKB, AXL, AZGP1, BAAT, BANK1, BARD1, BATF, BBOX1, BCAT1, BCHE, BCKDHB, BCL9, BDH1, BDH2, BGN, BHMT, BHMT2, BLMH, BRD3OS, BRD9, BTBD2, BTBD3, BUB1, BUB1B, C17orf75, C1QB, C1QTNF1, C1R, C1RL, C1S, C4BPA, C4BPB, C6, C7, C8A, C8B, C8G, C9, CA2, CA5A, CA9, CAD, CASP4, CAT, CATSPERG, CBLC, CBR3, CBR4, CBX1, CBX4, CBX5, CBX8, CCDC144A, CCDC198, CCKAR, CCL16, CCL19, CCL2, CCL20, CCL21, CCL23, CCL4, CCN1, CCNA2, CCNB1, CCNB2, CCNE1, CCNE2, CCNF, CCR1, CCT3, CCT6A, CD14, CD160, CD163, CD1D, CD24, CD244, CD247, CD2BP2, CD300A, CD320, CD33, CD4, CD40LG, CD52, CD55, CD5L, CD69, CD8A, CDA, CDC20, CDC25C, CDC37L1, CDC45, CDC6, CDCA3, CDCA8, CDH19, CDHR2, CDHR5, CDK1, CDK4, CDK5, CDKAL1, CDKN2A, CDKN2C, CDKN3, CDO1, CDYL, CEL, CENPE, CENPF, CENPM, CENPU, CEP131, CEP295, CEP55, CES1, CES2, CETP, CFD, CFHR2, CFHR4, CFHR5, CFP, CGREF1, CHAF1A, CHAF1B, CHCHD3, CHD3, CHEK1, CHI3L1, CHL1, CHST4, CIDEB, CIITA, CILK1, CIZ1, CKAP2, CKAP4, CKS2, CLEC1B, CLEC4M, CLGN, CLIC2, CNGA1, CNIH4, CNNM4, COBLL1, COL14A1, COL15A1, COL4A1, COL4A2, COL4A5, COL5A3, COLEC10, COLEC11, COMP, COMT, COPE, COPS7B, COX7A1, COXFA4L2, CPEB3, CPN2, CPS1, CPT2, CRHBP, CRISPLD2, CRLF2, CSAD, CSF1R, CSPG5, CST7, CTH, CTNND2, CTSO, CUL9, CUX2, CWF19L1, CWH43, CXCL12, CXCL14, CXCL2, CXCR2, CYFIP2, CYP1A1, CYP1A2, CYP26A1, CYP27A1, CYP2A6, CYP2A7, CYP2B6, CYP2C18, CYP2C19, CYP2C8, CYP2C9, CYP2E1, CYP2J2, CYP39A1, CYP3A4, CYP3A43, CYP3A5, CYP3A7-CYP3A51P, CYP4A11, CYP4F12, CYP4F2, CYP4F3, CYRIB, DACH1, DAO, DBH, DCLRE1B, DCN, DCTPP1, DCXR, DENND2D, DGCR2, DHODH, DHRS1, DHTKD1, DIO1, DIRAS3, DKK1, DLC1, DLG5, DLGAP5, DNAJC10, DNAJC12, DNAJC6, DNALI1, DNASE1L3, DNMT3L, DOCK2, DONSON, DPP3, DPT, DPYS, DSCC1, DSN1, DTL, DTYMK, DUOX2, DUSP4, DUSP9, DYNLL1, E2F3, E2F5, E2F6, E2F8, ECHDC2, ECHDC3, ECHS1, ECM1, ECM2, ECT2, EDNRB, EFNA4, EGR1, EHD3, EHF, EHHADH, EHMT2, EMC9, EMILIN1, EMP3, ENAH, ENG, ENO2, ENO3, ENPEP, ENPP1, ENTREP3, EPHA2, EPHA3, EPHX2, ERCC2, ERCC6L, ESM1, ESR1, ETFDH, ETNPPL, ETS2, ETV4, EVI2B, EXOC3, EXOC5, EXPH5, EZH2, F11, F12, F13B, F2, F8, F9, FABP1, FABP5, FAH, FAM13A, FAM149A, FANCF, FANCG, FAP, FBLN5, FBP1, FBXO17, FCGR2B, FCMR, FCN2, FCN3, FEN1, FER, FETUB, FEZ1, FGF13, FGF16, FGFR2, FGL2, FHL1, FHL5, FIRRM, FKBP10, FKBP11, FKBPL, FMO3, FMO4, FMO5, FNBP1L, FNDC4, FOLR2, FOS, FOSB, FOSL1, FOXE1, FOXM1, FOXO1, FOXRED2, FPR1, FTCD, FXYD1, FXYD6, FYN, G0S2, G6PC1, G6PD, GABARAPL1, GADD45A, GADD45B, GADD45G, GAL3ST1, GAS1, GATA1, GBA3, GBP1, GCDH, GCGR, GCH1, GCKR, GCNT3, GDNF, GEM, GFI1B, GFOD2, GGT5, GHR, GHSR, GIMAP6, GINS1, GINS2, GINS3, GINS4, GIT2, GLRX, GLS2, GLUD1, GLYAT, GMDS, GMFG, GMNN, GNA14, GNE, GNLY, GNMT, GOLPH3L, GPATCH1, GPC3, GPD1, GPM6A, GPR20, GPR6, GPR65, GPSM2, GPT, GRAMD1C, GREB1, GREM2, GRHPR, GRIN2D, GSPT2, GSTA3, GSTZ1, GTPBP2, GYPC, GYS2, GZMA, GZMH, GZMK, H2AC17, H2AX, H2AZ1, H2BC12L, H2BC17, H2BC9, HAAO, HAGH, HAL, HAMP, HAO1, HAO2, HAUS6, HBB, HCLS1, HELLS, HGD, HGFAC, HIC2, HJURP, HK2, HKDC1, HLA-DRA, HLA-DRB4, HLF, HMGA1, HMGB2, HMGCL, HMGCS2, HMOX1, HP, HPD, HPGD, HPR, HPX, HRG, HS2ST1, HSD11B1, HSD17B2, HSD17B6, HSPB1, HSPBP1, HTR1A, HTR2B, HTRA2, HYAL1, ID1, ID3, ID4, IFI44L, IFIT1, IFITM1, IGF1, IGF2BP2, IGF2BP3, IGFALS, IGFBP1, IGFBP2, IGFBP3, IGFBP4, IGFBP6, IGK, IGSF1, IGSF3, IHH, IL10RA, IL13RA2, IL18R1, IL18RAP, IL1RN, IL32, IL33, IL33R, IL7R, ILF2, IMPDH2, INAVA, INTS8, IRAK1, IRAK3, ITGB1BP1, ITIH1, ITIH3, ITIH4, IZUMO4, JCHAIN, JPT1, JUNB, KAZN, KBTBD11, KCNAB1, KCND3, KCNE5, KCNJ16, KCNJ8, KCNMB3, KCNN2, KCTD12, KDM8, KIF11, KIF14, KIF18A, KIF18B, KIF20A, KIF23, KIF4A, KIFC1, KIZ, KLHL12, KLHL2, KLKB1, KLRB1, KLRF1, KMO, KNG1, KNOP1, KNTC1, KPNA2, KRI1, KRT16, KRT7, LAG3, LAGE3, LAMA2, LAMA3, LAPTM4B, LCAT, LCE2B, LCK, LCP2, LDB2, LDLR, LECT2, LEF1, LGALSL, LGSN, LHX2, LIFR, LILRA3, LILRB2, LILRB5, LIN7A, LIPC, LMNB1, LMNB2, LOX, LPA, LPCAT1, LRP12, LRRC1, LRRC42, LSM14B, LST1, LUM, LY6E, LYPD1, LYSET, LYVE1, LYZL6, MAD2L1, MAGEA1, MAGEA6, MAN1C1, MAP3K13, MAPK1, MARCO, MARK2, MARK4, MASP1, MASP2, MAT1A, MBL2, MBNL2, MCM10, MCM2, MCM3, MCM4, MCM5, MCM6, MCOLN3, MDK, MEFV, MELK, MEP1A, MFAP3L, MFAP4, MFSD12, MFSD6, MGA, MGAM, MLLT11, MLST8, MME, MMP1, MMP11, MMP12, MMRN1, MNAT1, MNDA, MNS1, MNX1, MOGAT2, MPC1, MPDZ, MPHOSPH9, MPPED1, MPV17, MRC1, MRE11, MS4A4A, MS4A5, MS4A6A, MSH2, MSRA, MT1E, MT1F, MT1G, MT1H, MT1HL1, MT1M, MT1X, MT2A, MT4, MTHFD1, MTTP, MUC13, MUC6, MXRA5, MYBL2, MYC, MYCN, MYL10, MYO1F, MYRIP, MZB1, N4BP2L1, NABP2, NAP1L3, NASP, NAT2, NAV3, NCAPG, NCAPG2, NCAPH, NCLN, NDC80, NDRG1, NDRG2, NDRG3, NDUFA7, NEB, NECAB2, NEK2, NETO2, NF2, NFE2, NGFR, NKG7, NMRK1, NNMT, NOL12, NOL8, NPC1L1, NPR3, NPY1R, NQO1, NR1I2, NR1I3, NR4A1, NRAS, NRTN, NSUN6, NT5DC2, NTF3, NUDT1, NUDT2, NUP155, NUP43, NUP62, NUP62CL, NUP93, NUSAP1, NVL, NXF3, OAS1, OAT, OGDHL, OIP5, OLFML3, ONECUT1, OR1E1, ORC6, OTC, P2RY13, P3H2, P3H4, PAFAH1B3, PAIP2B, PAK1, PAK1IP1, PAMR1, PARPBP, PBK, PBLD, PCDH9, PCK1, PCK2, PCLAF, PCOLCE, PCSK1N, PCTP, PDE2A, PDE4B, PDE9A, PDGFRA, PDGFRL, PDIA6, PDK1, PDK4, PECR, PEG10, PEMT, PES1, PFDN4, PFKFB1, PGAM2, PHC1, PHF21A, PHLDA1, PHYH, PIGC, PIK3C2B, PIK3C2G, PIN1, PINK1, PKLR, PKM, PKN1, PLAAT3, PLAC8, PLCB1, PLCE1, PLG, PLIN1, PLK4, PLPP3, PLSCR4, PLVAP, PLXNC1, PODXL2, POGK, POLE2, POLR2K, PON1, PON3, POPDC3, POU3F2, PPARG, PPCDC, PPIH, PPL, PPP1R1A, PRAF2, PRC1, PRCC, PRF1, PRG2, PRG4, PRIM1, PRKG1, PRMT5, PROC, PRODH2, PROZ, PRR7, PRSS53, PRUNE1, PSMC4, PSPH, PTDSS2, PTGFR, PTGIS, PTGS2, PTH1R, PTPN13, PTPN22, PTPRB, PTPRC, PTTG1, PVALB, PXDC1, PYGB, RAB17, RAB23, RAB28, RAB38, RAB5C, RACGAP1, RAD51AP1, RAD54B, RADX, RALY, RAMP3, RAN, RASAL2, RASGRP2, RBP1, RCAN1, RCL1, RCN2, RDH16, REG3A, RELN, RETREG1, REXO4, REXO5, RFC4, RFX5, RGN, RGP1, RGS5, RIBC2, RIDA, RIPK4, RND3, RNF125, RNF144A, RNF41, ROBO1, RPL39L, RPLP2, RRAGD, RRM1, RRM2, RRP7A, RRP9, RRS1, RTL8A, RUNDC3B, RUVBL2, S100A8, S100P, SAC3D1, SALL1, SAMSN1, SARDH, SATB1, SC5D, SCGN, SCN2A, SCRIB, SCUBE3, SDC3, SDS, SEC14L2, SEMA4D, SENP7, SEPTIN4, SERPINA10, SERPINA4, SERPINB9, SERPINC1, SERPINE1, SERPINF2, SERPING1, SERPINH1, SERPINI1, SETDB1, SF3A2, SFRP5, SHARPIN, SHBG, SHCBP1, SKA1, SLC10A1, SLC10A3, SLC15A3, SLC16A4, SLC17A2, SLC17A3, SLC1A1, SLC1A2, SLC22A1, SLC22A7, SLC23A2, SLC27A2, SLC27A5, SLC28A1, SLC2A2, SLC2A8, SLC35E3, SLC35F5, SLC37A1, SLC38A12, SLC38A4, SLC39A2, SLC39A6, SLC46A3, SLC47A1, SLC4A2, SLC6A1, SLC6A11, SLC6A12, SLC6A8, SLC75A1, SLC9D1, SLCO1B1, SLCO1B3, SMAD6, SMARCAL1, SMC2, SMC4, SMOX, SMPX, SMYD3, SMYD5, SNCAIP, SNRPC, SNRPD1, SNX17, SOAT2, SOCS2, SORL1, SOX4, SP1, SPAG4, SPATA6L, SPC25, SPDL1, SPINK1, SPP1, SPP2, SPTBN2, SQLE, SRD5A1, SRD5A2, SRD5A3, SRPX, SSR2, SSX1, ST3GAL6, STAB2, STARD5, STEAP3, STEAP4, STIP1, STK39, STMN1, SULT1A1, SULT1C2, SULT1E1, SULT2A1, SUSD4, SV2B, SVEP1, SYNE1, TACC3, TACSTD2, TADA3, TAGLN, TAGLN2, TAPT1, TAT, TBCC, TBCD, TBXAS1, TCF21, TCFL5, TCIM, TDO2, TEK, TENM1, TFPI, TFPI2, TFR2, THBD, THBS1, TIPIN, TK1, TKFC, TKT, TMC5, TMEM100, TMEM106C, TMEM156, TMEM8B, TMOD3, TMPO, TMPRSS2, TNFRSF11B, TNFRSF17, TNFSF14, TOP2A, TOP3B, TOP6BL, TP53I3, TPD52L2, TPM2, TPX2, TRAF2, TRAPPC12, TRAT1, TRDN, TREH, TRHDE, TRIM16, TRIM17, TRIM22, TRMT2A, TRMU, TRPC5, TSKU, TTC38, TTK, TTLL1, TTR, TUBA1B, TUBG1, TWSG1, TYMS, UBE2C, UBE2M, UBE2S, UGT2B15, UGT2B28, UNC93A, UPB1, UPK3A, USP1, USP39, VBP1, VIPR1, VNN1, VNN2, VRK1, VSIG4, WDR18, WDR46, WFDC1, WSB2, XK, XRCC3, XYLT2, YJU2, YKT6, ZBED8, ZBTB6, ZC3H13, ZCCHC24, ZCWPW1, ZFHX3, ZFP36, ZFP37, ZFPM2, ZFYVE26, ZG16, ZGPAT, ZMAT5, ZNF157, ZNF165, ZNF184, ZNF3, ZNF354A, ZNF385D, ZNF532, ZNF580, ZNF696, ZNF706, ZNF74, ZNRD2, ZWILCH, ZWINT

Column: medi-100-e26194-s002.xlsx-Sheet1-Unnamed_2
Caption: Supplemental Digital Content
Genes (165): ABT1, ACACA, ACLY, ACSL4, ADRA1A, AGBL5, AGPAT4, AKIP1, ALPK3, ANGPT2, AP1G2, ARL4A, ARNT2, ASPH, ATAD2, BARD1, BCAT1, BDH1, BDH2, BLMH, BRD9, BTBD3, C17orf75, CA2, CBX5, CCNA2, CCNE2, CD2BP2, CDC37L1, CDC6, CDCA8, CGREF1, CHEK1, CILK1, COL5A3, COPS7B, DLG5, DNAJC10, DNAJC6, DSN1, DTL, DUSP9, E2F3, EHF, ENAH, ERCC6L, ETV4, FBXO17, FEN1, FER, FGF13, FNBP1L, FOXM1, FOXRED2, GDNF, GINS1, GINS4, GIT2, GMNN, GOLPH3L, GPSM2, H2AX, HKDC1, HMGA1, IGF2BP3, IHH, INAVA, JPT1, KCNE5, KIFC1, LAPTM4B, LEF1, LPCAT1, LYPD1, MAPK1, MASP1, MCM2, MFSD12, MGA, MNS1, MS4A6A, MSH2, MUC13, NASP, NCAPH, NCLN, NDRG1, NDRG3, NF2, NOL12, NRAS, NUP43, OIP5, ONECUT1, P3H4, PARPBP, PDIA6, PDK1, PHC1, PHF21A, PIK3C2B, PLCB1, PLVAP, PLXNC1, POGK, PPCDC, PPIH, PRC1, PRUNE1, PTGFR, RACGAP1, RALY, RAN, RASAL2, REXO4, RGS5, RND3, RNF144A, RNF41, RRAGD, RRM2, RTL8A, SENP7, SERPINI1, SLC10A1, SLC35F5, SLC38A12, SLC39A6, SLC6A11, SLC6A8, SMOX, SNRPD1, SNX17, SOX4, SP1, SPC25, SRD5A3, STIP1, STK39, STMN1, SULT1C2, SUSD4, TAGLN2, TCFL5, THBS1, TIPIN, TMEM106C, TMOD3, TMPO, TOP2A, TOP3B, TRHDE, TRIM16, UBE2S, USP1, XRCC3, XYLT2, ZFYVE26, ZNF3, ZNF354A, ZNF532, ZNF580, ZNF696, ZNF74, ZWILCH
